Paper: PMC6881075
Gene lists read by software from the paper's tables and supplementary files (Rummagene). Names were converted to human gene symbols, whatever the organism studied; row order is not kept.

Column: pgen.1008490.s002.txt--Hugo_Symbol
Caption: This .txt file lists the SNPs and their coefficients used for calculating the polygenic risk score.(TXT)  Click here for additional data file
Genes (6): ACD, BAP1, CDKN2A, POT1, TERF2IP, TERT
